Paper: PMC7851345 (part 1 of 2)
Source: Rummagene, which extracts columns of genes from supplementary tables. Genes are given as human symbols even where the study used another organism, and not in the table's order.

Column: mmc2.xlsx-GSE5847-Gene; mmc2.xlsx-Sheet4-Unnamed_0
Genes (1511): CUL7, TBL3, EPM2A, OLA1, MYH6, POU1F1, SRPRA, PCDH1, ANKMY1, TM9SF4, MAGEB3, INTS5, AMACR, YAF2, SPCS2, SLC2A14, ALDH3A2, DET1, LZTS1, OGFOD3, BLZF1, ARPIN, P4HB, SOX1, SLC2A4, MAPKAPK2, CPEB3, LEMD3, NDUFC2-KCTD14, AASDHPPT, BNIP1, OR2B6, POFUT1, EDDM3A, MARF1, RAB40A, SLX1B, INPP5J, SLCO1A2, LRRC8E, GNB5, ATP5MC1, RHD, DNAL4, LIN7C, ANKRD49, FUT6, RWDD2A, SCAMP1, NCBP2, FAM89B, ARHGAP32, PPP1R3D, SGSM3, LMAN2, ZSCAN2, OR3A3, SSNA1, BNIP3, RBM12, DYNC1LI1, KCNH6, ZNF43, PKNOX1, MED16, BTF3, ZNF155, N4BP1, CTSE, AMFR, IP6K2, GAD1, ATP5MC2, DUSP9, SHOX2, MAPK14, DDX3Y, XRCC6, LANCL1, PINK1, CORO1B, SERPINB13, POU6F1, METTL25B, HBA1, NPRL2, TADA3, PSMB1, GBX2, AAAS, GPKOW, HSF1, POU5F1B, ZNF589, SLC30A5, TNFRSF17, RIOK2, KHDC1L, TPD52, TM7SF2, ARMC9, PIK3CG, FAM120A, TBX6, SHC1, SHANK2, DNAJB9, CDC5L, OS9, GPR45, TSR2, SAR1B, AAGAB, DZIP3, ICAM3, MFSD2B, CETN2, ARL3, RPL6, DENND5B, ASXL1, ACP1, MAPK11, MLC1, STX18, TMEM258, ACOT7, LAMTOR2, MYO6, EVI5, HGFAC, ITGB4, RNF103, RPL10L, SSR4, PDCD2, ARIH1, NBAS, SDHA, RPS17, TSPYL1, LDAH, ATG12, CRH, NOVA2, CLDND1, MMP16, AGAP2, TOMM34, ACTG1, EXOC6B, CTBS, LRRC1, MROH9, EDEM1, TBX1, ZNF510, GRM2, XPO1, NCKAP1, PCNP, RABL2A, SLC22A14, RANBP2, CYP2E1, RTN2, ATP7B, OGFOD2, AKR7A3, IFNA10, SLC12A3, ERGIC3, PPP2R3A, RPL22, MID1IP1, BMI1, FFAR2, BAG1, GJB1, ADAMTS20, WDR5B, VPS33A, AIP, THRA, NTRK1, CAMK1G, PORCN, SH3PXD2A, AVIL, ZXDB, GRIN2B, PDHB, GCOM1, CALCOCO2, MARS1, KRT31, H3C8, NOX1, PASK, MINDY3, PITPNA, TNNC1, PADI4, ATRN, CDK13, TARS1, MTM1, ZBED1, PARK7, ACAA1, TMEM87A, HTR7, MAGED1, FEZ2, KHK, RAD52, HIGD1A, SEM1, ZFAND6, PKD1, SCT, NMRK1, TSR3, UBE4B, DTX3, TMEM59, MAP7, ACTR5, UNC45A, H4C13, PIK3R4, MYH2, ERMAP, MAPK8IP1, IKBKB, DCHS1, MAN1A2, BAHD1, GRAMD4, NOL10, ATXN7L1, MMP17, UTF1, FOLH1, GOLGA5, AGFG2, SIGLEC8, HHLA2, CKMT2, ZFAND3, PAICS, TRAPPC2, NCR3, MAP7D3, KIF22, ZBED2, SLC13A1, NOL3, PGAP2, SH2B1, SMAD3, ATP5MJ, THAP9, OTUB2, ZNF37A, UNC50, TMED7, GNG3, B3GAT3, LEF1, ATG4A, PCSK6, TCTN1, EIF4A2, COX15, MYO7A, CDC14A, TMPRSS2, ECI2, EPHA3, PRRG2, LAMP2, MED20, EDC3, COQ7, SAFB, PIGF, FADD, GOLGA3, RBL2, CCNC, RPS4X, DEFB126, PCDH11X, ADRA1A, APOO, LDLR, LIMK2, ARPIN-AP3S2, B9D2, GUCY2D, NPY4R2, C6orf120, GPR68, RGS12, MIA2, USP7, MSH5, ZBTB48, TBL1X, SMIM7, CNOT3, TOP1, GPR37L1, PAX4, NUCB2, CLCN3, FARSA, VTN, ASIC1, BRICD5, ZC3H15, PDS5B, IL12RB1, ICA1, SKIC8, CASP3, PARVB, CTH, SIRT3, SLC30A3, CDH16, ADAMTS7, DLG3, PAK4, DPM3, HMGCS1, NRF1, TRAPPC2B, OAT, NUP188, TMED1, WDR13, LMAN1L, INSRR, BSCL2, HLCS, NEUROG3, DNAJB1, LIMCH1, RAD23A, MPST, NAA40, NME5, NKX3-1, SAPCD1, ABCC3, CSPP1, ACOT8, DLEC1, EOLA1, HCRTR1, WRAP53, P2RX3, RARB, ABCB8, LARP4, BCL2L1, HACD3, EOLA2, CCDC47, GDAP1L1, PRAF2, VPREB1, ARF1, CTNND2, CCR6, CRELD1, COX5B, DDR1, FOXG1, ZMYM4, RXYLT1, NKX2-1, PCYT1B, ETFDH, LDLRAP1, SC5D, GALNT8, GJA5, RNF17, ZFP36L2, GCAT, KCNC4, SLCO1B3, TMED3, FDFT1, RAB5C, LGALS8, EFCAB6, ZFX, CD46, CPLX2, EIF4B, SUOX, STAM2, AAMDC, TSPY10, RPUSD2, VAMP4, PGK2, MARCHF7, TSC22D3, PCGF1, PAGE1, CASP5, WBP4, GPR132, PDCD4, ARMC8, FAM204A, OCEL1, C1GALT1C1, TMX4, PGRMC2, MRPS34, CACNG4, DGKQ, CALM1, GOLGA4, B9D1, ATRX, TSHB, CRYBA2, IRGC, PATZ1, TRIM23, CUL4B, ENG, TMEM134, NT5C, HAAO, PCBP2, MCTS1, TTPAL, TMBIM6, PSMD6, ANAPC15, FAHD2B, CSNK2A1, LHX1, MYOM1, PDE6B, NAT8, BLTP2, KDM6A, RPS2, FOXA2, SLX1A, NAB1, ALG5, FZR1, TRIM68, COPB1, QPCTL, PAX2, ZNF654, SIAH2, CACNA1G, BMP8A, KAZALD1, ACTL7B, PGLS, PEX3, HES2, CELA2B, USP10, NCBP1, SERP1, CHAT, TCAF1, FRMPD4, FAHD2A, GDNF, SLC30A9, MYT1, SEC61A1, RAB5B, SULT1A4, EPHX2, STAT5B, CD244, RUSF1, UGT2A1, ABCA12, EPO, ACOXL, BTD, MPI, MYH4, RER1, CHMP4A, TRMU, EDRF1, EXOC7, TKFC, CCNO, ST13, POU2F2, GABRB3, FUT2, RABL2B, TELO2, AP1M2, SHROOM2, ZNF107, COPZ1, NDUFB8, EIF1, AKR1C4, ACO2, DLX2, H2AC4, TUBB1, KHNYN, POU5F1, CRYBG2, PEX11A, CDHR5, IDH3A, AGBL3, USO1, IFT46, ZSCAN32, BCLAF1, NIPBL, OR2F1, NEURL1, TMEM41B, UQCR10, ELOVL4, SLC38A1, RAB6D, CYB5B, ETNPPL, SNRNP200, TLX2, RPL7A, MYDGF, MTSS1, AP4M1, ABHD10, GTPBP10, STAU1, RPS28, MLXIP, STMN3, CDC40, TSPY3, IGBP1, RPS29, AGTR2, KCNN3, NRL, ELMO3, NUDT18, MVK, PPP1R12A, ZKSCAN1, TSEN2, CITED2, SLC24A1, NPTXR, LPIN2, REPIN1, GRB7, CAPN7, ARMCX5, LY6G6F-LY6G6D, FOXO3B, CLEC1A, ICMT, UBXN4, MAGED2, ZNRD2, TRPC5, HMGN5, USP9X, AP3B1, ASAP3, CWH43, CLTC, FBXL8, BET1L, SPEF1, CAPNS1, HUNK, CNPY2, SGF29, NOTCH3, CPOX, ADO, TXNDC5, MUC4, DDX1, LY6G6D, MYCT1, SRC, FUBP1, ANAPC13, PAN2, PCNX4, SLC35A2, MAP2K5, ALAD, MTREX, PLEKHF2, DIMT1, CDK3, KLF15, RETSAT, EIF4H, RPS14, DOCK6, PLPPR2, TSPAN31, ESR1, ZNF764, IL9R, TF, GLCE, PTEN, ZZEF1, PCM1, ABCG1, HOMER2, TBXT, COPB2, CTSF, L3MBTL1, NDST1, DBR1, TXNDC15, PROZ, SF3B1, SLC61A1, FKBP1B, RBCK1, GPR137, CSTF1, TRMT112, RBM47, SKIL, EIF4G2, DNAJB6, OBSL1, HCCS, SBF1, TSPAN1, GRM8, SPCS1, RAB5A, KLRC3, DNMT3L, KATNBL1, ITM2C, EMC7, DECR2, POLR2A, CEACAM21, LAMTOR5, SHANK1, FSHB, ETAA1, PSMD12, TSPAN9, CFAP46, MRPL3, SLC35D1, ADAM10, MRPS33, PHF24, GLRA3, GCC2, UBA1, MPDU1, TMEM106B, MIS12, MLH1, RPS3, TLL2, ZBTB7A, NFATC3, ARHGEF16, LBX1, MYH7, RABAC1, PEX19, FGF5, NRP2, KRT36, KRT10, POLR2L, VN1R1, COX11, CHAD, RAPGEF4, TPPP, TLCD4-RWDD3, TRIM52, NIPA2, PSD3, TCTA, MTUS2, BLNK, IL5, TBC1D30, TTC39A, CYB561, KBTBD4, IREB2, SRGAP3, IGLL1, NSUN3, PGM3, SIX2, HERC4, KDELR1, SMG9, DGKH, MUC5AC, COX7B, RPL37, H2BC14, TWF1, GOLGA1, LIMK1, SPCS3, IFT27, RBP3, HBEGF, DBP, CFHR2, PTK2B, ASCL2, LYPLA1, SAP18, ATP2A3, RREB1, TST, HNRNPUL2, CLASP2, MORF4L2, PYGB, PUM2, C19orf53, FBXL4, SLC22A6, GFI1B, FLT3LG, PSKH1, JAK3, APOA2, YIPF2, KANSL3, DPH5, MTHFSD, TMEM165, RTEL1, APOL1, SMPD1, LY6H, PAK1, EEF1A1, NIT1, LCMT1, FAM153A, TRIM66, CYP2R1, PTPN9, TEX264, SRI, NRP1, NAPA, PCDH7, IDS, FPR1, SLC19A1, RAB27B, GRIK4, CLEC2D, RSL1D1, AGBL5, RINT1, RHOD, SMPD3, HERPUD1, ARHGDIA, TLE5, FCAR, SPPL2B, ARHGAP11A, RBM3, PDIA6, PFDN4, MOCS3, NACA2, CDS1, MED18, RAB6C, SEPHS2, PIGC, ARL6IP5, HSP90B1, SALL1, ROM1, DCAF11, ZDHHC3, TRAF3IP2, BRF1, MSC, SERGEF, YIF1B, KITLG, CENPF, HGF, SMG1, ARL1, FAM107A, SARDH, TH, UBE2G1, SLC4A4, OR7A17, PPP1R2, INVS, IL26, EIF2S3, IFNA17, TIMM17B, TSPY4, HTATIP2, CCP110, PAEP, SF3A1, SLC35A3, CHST12, MFAP3L, ACOX1, ABL2, RASA3, MYH11, UBE2L3, POLM, YIF1A, CSNK1D, XRCC4, ZNF234, UBE3A, SLC25A38, SRSF8, EEIG1, CELA2A, TBC1D22B, RCHY1, RPH3AL, RPAP2, LILRA2, RNF6, ZNF112, FANCA, HMHB1, DNAJC4, PREPL, HPS1, CS, ATP1B4, CTDSPL, PANK4, COQ4, THAP3, CPA2, DPM2, TMEM39A, SLC25A40, GALR3, ZFP64, CPD, PCDH11Y, TCL1B, DYNC2LI1, SPOP, INO80B, SMG5, SEC16A, YIPF4, GLI2, NUBP1, SSTR2, GNG7, CUL3, ALG13, TGFBR1, GPC1, FEM1B, ZNF264, GALR2, SLC35H1, BRS3, CCSER2, NR2E3, SV2B, PARN, IFT70A, CAB39L, RAP2C, ADNP, UBE2E1, AKR1A1, SLC15A2, MSRB2, ACSM3, KLHL27, MFNG, TM9SF3, GFPT2, EPS8L1, SUB1, MPC2, PSMA4, MAPK9, RPLP0, NF1, GOLGB1, AP1S1, OBP2A, TSPY2, SEC62, MATN1, IFNA1, KCNK13, ABCC6, ZNF20, EPOR, NDUFB11, GSTZ1, RPL27, MED7, EPHA7, UBL5, CBX4, DNAH9, AGA, NFS1, MAPK10, ZBTB3, TXN2, GABRA5, ECPAS, TRIM29, ATP2C1, PSMD10, TK2, MYCL, ZNF14, GATA4, NAGLU, KCNIP2, GANAB, INTS14, PML, IDUA, ERBB2, COL2A1, EIF1AY, KLHL29, PYGO2, JPT2, OAZ2, MCF2, RAB2A, FASTKD5, MBIP, CD70, EIF2AK3, RAB11FIP5, HRH3, FAM86B2, VAPB, INTS1, DTNB, CEP104, TP53I11, CEACAM7, SLC2A3, DHX29, RNF40, SMPD2, CSF2RA, ZNF552, EXOC2, ALPI, DMTN, FOXO3, R3HDM2, ATRAID, KIF26B, GTF2H5, SLC2A10, ARF4, SNAP23, AFF3, NGLY1, FKBP2, SRPK2, CDIPT, PRIM2, MDFI, LAMTOR3, RFC1, PPP1R2B, ETHE1, YIPF6, EIF1AX, AGXT, BRD3OS, AFP, SYDE1, COXFA4, PMF1, IFT74, GRM4, ALDOA, CCNI, FAM32A, XKR8, ABHD4, PNPLA4, BAZ2A, XAB2, MKRN1, ZNF606, NPTN, TUSC2, ITPR2, MT1M, TRIM31, KMO, ZFPL1, GTF2A2, TPRKB, TSPY8, ENTPD5, LRAT, NPPA, UMPS, TMEM135, SUPT20H, OPRL1, CBY1, GPSM3, PARP16, CADM4, ANKRD40, VAMP1, MIA3, INSR, SIK3, ZNF44, DOK4, ATF4, ZKSCAN5, LPA, ROBO3, PIGV, RWDD3, SLC5A12, IL19, NDUFC2, PCDHGB6, CPNE6, CYB5A, STUB1, DELE1, PITPNM1, STOML1, RAB6A, HINT1, TARBP2, EIF2B4, PTGES3, SYNJ2BP, HNRNPCL1, TSPY1, SEC13, DNAI7, THNSL1, HSD17B8, FAAH, KIF13B, SPDEF, ZBED4, SEC63, TTC3, STX5, MUL1, OMP, GFPT1, TOP3A, DRC3, CDK2AP2, RPL14, SEMA4F, LOC102724023, RPL24, SERPINB9, AZU1, COX17, AP3S2, CCNT2, NDUFA8, RAB3B, DNASE1L2, ZNF814, UFL1, LYVE1, ETNK2, TAX1BP1, DLG1, DYNLT1, TSPY9, TTC38, CAMKK2, FAIM2, CLTB, THUMPD1, RAB11A, ARHGAP26, KRT24, CHMP2A, CAMK2B, HMG20B, SDF2, KCNA10, RND2, COX7C, RPS9, SEMA3E, SPATA31C1, GYPE, ACSL3, MED14, CEP135, GPER1, POLR2B, RAD21L1, CAPN11, ERP29, MIPEP, DEAF1, MXD4, COQ6, RABGGTB, DCTN4, TNFRSF9, XYLB, NCDN, ADH6, RAB7A, SCRN3, SLC35E1, RALGAPB, CALM2, FGF8, DHRS12, MPG, MAK, ABCG4, INSIG2, TM9SF1, MLEC, RAB26, RAD51C, HPN, MAGEB4, TFG, CYP2A7, H2BC3, TAB1, ANK3, ZNF468, RAB40AL, AMBP, ARFRP1, AHCYL2, GOLGA8A, DOT1L, MAU2, CCDC28A, SEC22B, TMEM265, RHCE, ATP6V0E1, USP34, MMP24OS, ATP13A2, NDUFA6, GORASP2, AKAP7, WDCP, CHRNA4, ATG13, IQCH, PIP5K1A, KDM5A, GPRC5C, DHX9, HMGCR, TZMP1, LIPE, MYL4, OCRL, PSME3IP1, COX7A2L, H3-4, USE1, MMP28, RBM39, UTY, R3HCC1, CLCN4, UBQLN2, TSHR, APOA4, ARID1A, CRYBA4, SSX2IP, RPL15, ADAMTS13, PPP2R3B, RPL9, NCAM2, SLIT1, CD59, B4GALT4, PRKD1, SEMA3F, SRP54, PPP3CC, TACR1, HTR1A, ZFR, CYB561D2, TRAPPC12, SEC24A, NLGN1, USP19, MTO1, NUBPL, CSH2, UBE2D4, APMAP, EDF1, SLC22A7, YPEL5, PEX7, CDKN2D, TOX4, MOCS2, NR1I3, TSC2, ABHD6, TUBGCP5, CFAP43, CRBN, AMELX, HPS4, DCTN2, ACADSB, CBFA2T2, PPP1R7, RANBP10, NFIA, EIF2S3B, RTL10, PTPRS, MLLT3, CSTF2, TMED2, SMIM2, TEX261, ARMCX3, KLHL22, GATD3, LAMB4, LRRC23, ZNF711, CACFD1, TTI2, PTBP3, FAM174B, APOOL, TMF1, NDUFB4, OR1E1, PPP1R14D, CD2BP2, HIF1AN, DMD, GCC1, HMGXB4, OPA3, UGT2A2, FCF1, TOMM70, BMP7, YWHAE, AVPR1A, G3BP2, DBT, MFAP3, PHTF1, DHDDS, CILK1, ERI2, PI4KB, GIGYF2, POF1B, PKDREJ, CLDN18, ZSCAN12, PRR13, LRP5, SLC6A7, CD22, FHL1, UNC5B, UGT2B4, RNF34, ABHD2, ZNF292, RNF187, HBA2, SORBS3, IFT38, RNF167, ZNF813, SEL1L, RFC2, SLC25A6, COL9A2, MANEA, NDUFAF1, GOLPH3, RBBP7, SPATA31C2, PNPO, OBP2B, NIT2, ZNF200, TSFM, PAFAH2, ATP5IF1, ARL17B, GP9, MBTPS1, SLC22A1, SIPA1L3, SSTR5, ITPR1, TAF6L, HBP1, COX8A, INSL4, ORC5, LRTM1, SDHC, SPAST, MIEF1, USP46, CYTH1, STAMBP, GTF2F2, WDR1, CDKL5, CNNM4, AKTIP, FUZ, POLR2M, VPS13D, FBXO3, STARD7, DCLRE1A, ARFGEF2, RAB28, TGFB1, PRDM9, GPLD1, CASP6, ORAI3, HUWE1, GNAT1, NHERF4, GTF2H1, PTTG1IP, PGP, RNF41, UBXN6, FAXDC2, ZNF576, ZNF671, FANCF, GNL3L, TOM1L2, PATJ, UNC119B, KCNQ2, INSL3, LRIG1, PSMC5, IPPK, PLD1, TRMT5, BET1, KCNK7, RPL3, GAS1, NDUFA1, CADPS2, RBBP9, RELA, CFB, DNAJC17, HMGN1, CSH1, ARCN1, PREB, PRDM4, THRB, GTF2B, PPM1A, TTC33, RPS27L, CACNA1H, TRIM3, WIPF2, HIC1, LSM3, COPE, SSH3, SLC67A1, UBE2D1, CANX, PBLD, CYP2A6, ASB1, MFSD6, NDUFS6, ZNF222, NPY4R, RPL31, PFKFB4, PHF13, ZNF74, INCENP, FKBP15, CCNG2, MSX2, NACA, AMBRA1, MYH7B, AVL9, C2orf68, PDX1, GOSR2, BCAS1, NF2, GCNT3, DCTD, CHP1, PDK1, PPARA, TXNL1, ZMAT5, PAAF1, NCOA1, IL6, CYB5R1, OSBP, CBARP, SLC37A4, CRELD2, KDM8, TRIM15, STX3, NFE2L1, PEX16, CEACAM6, MRPL19, KPLCE, ALDOB, GOLGA8B, ANOS1, CCPG1, ZNF536, KLHL41, VPS54, GPT, SRP72, MAPK8IP3, GFER

Column: mmc2.xlsx-GSE45581-Gene; mmc2.xlsx-Sheet4-Unnamed_1
Genes (1190): EDNRB, YJU2, AFF1, HS1BP3, LMNTD2, JMJD1C, GIMAP1, AKAP12, SLC44A1, PLEKHG1, CFAP61, SERPINB9, NPIPA8, SIRPA, NOTUM, NFYA, NPVF, CORO1B, ASGR2, FOXN2, TRAF3IP3, DOK3, ZNF174, ETV3, CHRDL2, HSD17B12, PGF, POGLUT1, SCG2, IRF7, DAPK1, CSRNP1, AHCYL2, TICAM1, HFE, KMT5B, USHBP1, ADGRF5, ADAMTS2, KIT, LIN28B, GALK2, PRLR, SH3KBP1, LRPAP1, TAF5L, MEIS2, ZNF227, KLC3, MS4A14, CERS1, GFRA3, CEP68, XXYLT1, LRRC2, CIC, H2AC6, CMTM5, SLC7A5, RFLNB, HECW1, PARP15, HDLBP, NPIPA2, PLCB2, NTS, KCNAB1, NR5A2, SRGAP1, CCDC110, RAB11FIP2, PRRG4, EAPP, UBL4B, CROT, GLG1, CCDC144A, PPP1R14A, ZNF112, MAT2A, MEX3B, AVPR1A, USP21, PLXDC1, TRPM6, JADE2, EPC1, BBS1, SUCLG2, TMEM44, S1PR1, ST7L, KCNA2, CA6, PTEN, GNMT, EPHB1, LYZL1, LRG1, ST8SIA5, QKI, TRAPPC3L, TRIM9, KDM2B, PDE2A, NHSL1, OR3A1, C6orf62, ABAT, CYTH4, ZFP30, METTL14, MFNG, CLEC14A, HERC3, IQCK, GOLGA6L9, LYZL2, GOLGA6L10, ZNF628, MTHFSD, MED15, MAP2K7, MARK3, VPS35L, ZFAND5, IDH3A, NUTM2B, TMOD2, SYNPO2L, AMMECR1, RNF121, ZFYVE1, PIF1, PPBP, MGRN1, HEMGN, USE1, MYO5C, MAP3K7CL, HBA2, CFAP418, TLE1, HAUS3, CCDC62, BOC, GOLGA8G, PPCS, NCK2, PANX1, SHF, SERINC2, RGS1, CCDC50, COMMD6, NCALD, HBB, C20orf202, TET1, FKBP4, GMPPA, PIGV, CRYZL1, KCNQ4, DZANK1, MEPCE, TP53, CCDC191, EXOSC6, TASP1, MAPK1IP1L, ECI2, PLXND1, ERN1, MLXIP, SMYD4, BATF, DNAH7, MBNL1, KMT2D, CDKAL1, RGL1, SCIMP, OAZ3, MEOX1, DIAPH3, CENPT, FOXI3, RHOXF2, ZNF333, C17orf100, TMC1, TGFB1, POFUT2, RUNDC1, KTN1, RNF4, C16orf54, RCSD1, IL3RA, INA, TMC6, CD86, RBM23, MARCHF1, FAM193A, NIPSNAP3B, BCAR3, GGACT, IER2, NUTM2E, ANKRD17, FMO5, MYO9B, ARL4C, BMX, MYO1F, NCS1, PIK3R5, MED17, TRIM61, TMEM131L, PCDH11X, TKTL1, LILRB2, CSTPP1, TSC22D4, C4A, CALCRL, HNRNPA1, SHE, FCN1, SLITRK1, NME7, PDPK1, FAM114A1, FAM3D, ZEB2, ACSM1, RBM47, IQCF3, TMCC1, MFN2, COX17, KALRN, OR52B2, KIFC3, PSME1, UNC93A, NAA30, FBXW4, SETD5, CABP7, PLPPR4, KRTAP1-1, EXTL2, TTC39B, GUSB, NOS1, TPPP2, PRRG2, GIMAP6, UTS2, ZCCHC13, APLNR, CCDC66, CPSF2, IMMT, SPATA4, SEPTIN9, FBXO16, DHRS1, KDM3A, WLS, TRIML1, PEAK1, TYR, SS18L1, ADAP2, KRT33B, DAB2IP, ST8SIA4, SYNE3, PPP6R1, SOX17, DIRAS2, RPA4, YWHAE, GAL3ST4, CUL4B, BCL2L11, MOSPD2, SELENOV, ANKRD65, P2RX5, NRG4, ENG, SMIM1, ZNF561, SLC2A13, TINAGL1, NPIPA9, PLD1, PRPSAP2, APEX1, PRKCQ, ZNF213, DEAF1, ESAM, ALAS2, SLC35B4, CD300E, ST3GAL1, ARFIP1, SYNGAP1, SLC8A1, PCP2, NPIPB12, MCFD2, ACAA1, ANKRD11, ZNF619, RRM2, MAP4K4, RPAIN, PIBF1, MRGBP, FZD9, ATXN3L, ZNF574, LRFN1, DNAJC5, TTC7B, NPIPA3, ZNHIT2, MPHOSPH10, SPTY2D1, ZCCHC18, CEP85L, SH3RF3, PDE9A, SLC10A1, DHX29, HOXA2, ARRB2, LINGO4, RIMBP2, NACC1, H4C15, SPICE1, PSD4, SCN9A, ARFGEF1, DLK2, MYO6, DCBLD1, C3, RPL22, RIMS3, EDA, CRYBG2, DIDO1, FLVCR2, NDUFA5, CDV3, REV1, NCAN, MKLN1, SRGAP2, CDH5, KRTAP6-3, HMBOX1, WBP4, DEUP1, RABGAP1, KIAA1755, AHCTF1, ARHGEF9, PMFBP1, CTBS, TCIM, FGD2, TGFA, CCT6B, EMCN, GADD45G, DNAH2, ERCC1, ZNF273, SNORC, BCL3, LARGE1, OIT3, ARK2N, ETFDH, PLEKHH1, NOTCH1, CLDN9, RCC2, ARHGAP27, PALM2AKAP2, ACP7, GMFB, PPP1R37, KMT2A, TSPAN14, KCNN3, NODAL, FRMD6, GIMAP8, NAV2, FAM162B, SPNS2, TAFA2, TXNRD2, CALCA, DEDD2, TNRC18, SEMA3E, FBXO11, NXF1, PTGER3, GPR149, MT1B, ZNF281, PLCL1, RNF40, KCNJ1, STARD9, PPM1A, DCP1B, SURF4, CLUH, OXR1, GP1BA, SNAPC2, HOXA1, FRMD4A, RTL6, CYB5R3, VTI1A, TOB2, DNAAF2, C1orf54, ETNK2, CHD7, FLI1, ERG, ADGRA3, TPM4, S100Z, ST3GAL2, KIF21B, HCAR2, RPN1, SLC25A23, RORC, NDE1, RARA, KLHL27, EIF5, RPRD1B, CUL4A, CETP, NSMAF, AFAP1L1, POLR3E, GALR2, SBF1, BMP6, EML6, GPR21, TRAPPC6A, SLC26A2, ORC6, RBM48, RNPS1, DZIP1L, REEP6, SNRPA, GRAMD1B, GRK4, LYPD2, NKX6-1, ARHGAP18, PTPRB, ZCCHC2, KCNJ8, STX18, CCND3, MSH3, RBM22, NHSL3, SYNPO, PRKCH, IL11RA, PTPDC1, ANGPT2, SERPINB13, SHTN1, FARP2, LIN52, TNFRSF11B, MED9, PRMT9, ADCY6, PMVK, LGSN, SLC39A8, DPP6, ACAN, NUDT4, GOLGA6L4, TACC3, TMEM219, GYPE, ZZEF1, EME2, TFIP11, AIFM3, BCKDHB, ZBTB46, FBXO6, VAV3, FAM149A, CDRT4, CDC50B, BEST2, MYPOP, CCDC150, CENPF, AR, LRP8, ROR1, MYB, PSMF1, PPP2R5C, IL13RA1, POU5F1B, METTL22, PCDHA3, POLD4, PCDHGC4, NUCB2, LYRM4, UACA, HAMP, TM4SF4, GPRIN3, ZBTB7B, RHOXF2B, KCNG1, CCDC71, ANXA2R, TMEM170A, CGB1, CCDC112, LRRC8A, PCDHB9, RSPO3, HSF5, FBXO4, CNOT9, FANCE, STK24, C2CD4B, STAT3, DDX17, MAPKBP1, GOLGA3, SH2B1, POLN, ZNF23, ADD1, XPO7, CEP135, TLR4, CCDC102B, UBE3A, QSOX2, PLXNA3, PCSK7, SOAT1, NUBPL, PCDH17, SLC51B, ZMYND12, SCAF4, ARHGEF4, GRAPL, NPIPA5, ELF5, ALK, CASP9, ZNF366, ZFP36, UBFD1, DPYSL4, SLC2A9, BCR, CFL2, NFE2L2, ECE1, SMG8, OTX1, ZNF232, MVP, ABCC10, DHRS7C, SLC9A9, ADAMTS9, DNAI7, FKBP5, PIWIL2, SCAMP4, DUSP16, SRGAP2B, ITGA9, ARSB, SGF29, TIE1, VWC2, CCDC88A, SDC1, GALT, CR1, ADPRH, MOB1A, DCAF6, MS4A4A, GOLGB1, NPIPB13, SETMAR, TRIM2, PKIB, H4C1, CWF19L1, DYSF, HIP1, LRIG1, PLXNA1, NBEAL2, CCDC93, SIRT7, CDH6, IFT22, KRTAP19-1, SRP19, EXOC1, LILRA5, TOM1L2, CRLF3, ITGA4, NBPF3, GFM2, WNT2B, NOAZFP, RGS10, SCARF1, JRK, GPAT3, DYRK2, HBQ1, ROPN1B, MIPOL1, FOXA1, AK3, FAM216B, PIGK, ARHGAP11B, GMPR2, ACVRL1, COG7, GOLGA8K, RAB7B, POU6F2, PPM1F, TRIM7, AFDN, TMEM60, AQP1, CD34, CDK19, ACY1, LY6G5B, SYF2, SLC22A7, ITGAD, ADNP, ROBO3, MIGA1, NXNL2, TM6SF2, ACRV1, ETNK1, LRP11, IRX3, DAB2, ZNF214, PARP3, FLACC1, GNG11, PCDHA9, KCNIP4, CFAP184, CRISPLD2, TIRAP, FLT1, FANCA, KANK3, TCOF1, SPACDR, ZGRF1, FBXO46, RPS28, MREG, NT5DC1, TBC1D26, HEG1, HAPSTR1, LRRC37B, SPATA22, DUSP9, FLT4, SPOPL, C11orf68, COL4A5, LUC7L2, USP22, NOL8, SIGLEC1, PPARGC1B, TLE3, TRAPPC10, CABP1, TOR1A, GALK1, PLCG2, HBA1, FUZ, PAXBP1, PEX5, CRMP1, NAIF1, AGPAT4, NPR2, CEP57L1, DENND1A, NFATC2IP, MAGEB4, CEP89, SNX18, KIDINS220, STS, MAFG, SDK2, MORN4, INAFM2, DPYS, GDF1, ZNF396, TINF2, LRRC3B, STX2, FAM193B, ACMSD, CERK, RAB13, ADGRL4, DPCD, HBM, ZNF99, PHF20L1, TSGA10IP, NPIPB11, HPS3, STUM, BMS1, C8orf34, RAB3C, IL31RA, SLCO4C1, AKAP19, NXN, PHYHD1, USP46, TNFRSF10D, TMEM161B, THUMPD1, TRIM25, ZNF562, ENPEP, MPRIP, CDA, SKI, RHOQ, PPARD, STK38, PEAR1, MMAA, BNIP3L, INPP5E, PCDH11Y, GNPNAT1, KLK7, FMO1, PGBD5, HJURP, SMIM14, THTPA, EIF4EBP2, ZNF395, EFCAB6, ZNF138, FOSB, THOC2, SULT2A1, NOTCH4, RALBP1, CASD1, MPV17L, KDR, SEMA3C, STARD8, SEMA5B, RFXANK, ASGR1, GTPBP2, ERAS, IL6ST, AOAH, PDLIM1, GSC2, RAP1GAP, BANF1, ZSCAN4, MAP2K3, WIPF1, CSN2, SIGLEC11, WNK1, IQSEC3, NUDT16L1, NAGS, B9D2, GNAS, MYBPC1, GPR150, TCF15, MICAL1, PLVAP, TVP23C-CDRT4, CORO2B, VASH1, ZNF747, FZR1, LRRC8C, MRO, MYH10, BMP7, C10orf90, CCDC97, PHOSPHO2, HBD, C5AR1, CHCHD5, CD93, NES, TNK2, ROBO4, NMNAT1, SHROOM4, TRIM71, STC2, ACIN1, EPHA4, BARX1, KRT1, POMZP3, ABCC9, UNC13D, ZDHHC13, CYYR1, IARS2, COL15A1, MKNK2, RABL2A, SDAD1, AGAP1, DIPK2B, MALT1, LGALS7, LRRFIP1, SIX5, C1orf162, TTL, GPR75, SRGAP2C, SRP14, STK3, TAS2R60, TECTB, ITGA1, FBH1, HLX, SEC14L2, RNF130, LRRC4B, FANCF, ROPN1, RGS18, ADCY7, ZNF414, GLYATL1, NKAPD1, ZNF611, P2RX7, HPGD, EWSR1, VGF, CBR1, VWF, PCDH12, MORN2, STYX, MTG2, PCDHA8, AIF1L, GOLGA8H, KCNS1, COL4A1, GLYAT, RFFL, DNAJB1, LALBA, TEX12, RBBP9, NPIPA1, H4C12, LARP1B, CIMIP2C, SERPINH1, ETV5, KCTD8, YEATS2, ISM2, MGMT, LEMD2, A2ML1, ITGB2, UNC45B, ADAT3, GPR4, H4C14, TPRN, PTPN14, CLDN16, GLYATL1B, RIMOC1, ZNF618, WDR33, CACNB3, INPP4B, ART3, NPRL3, NR4A3, CSNK2A1, RND1, MATN4, TTC23L, SNRNP40, PDPR, ERF, GOLGA8J, UTS2B, NPM2, ECSCR, C1orf52, NFIC, FOS, ANKRD30A, CLIC5, MPV17, AKAP13, STX16, ATIC, MRPL54, CPT1C, GCC1, RHOB, ARHGEF10, SPTBN1, RNF32, MARCHF2, DOCK6, IGFBP3, C6orf47, ABHD14A-ACY1, KLF13, GOLPH3L, MCCC2, DLG4, SH2D3C, CHRNE, EYA4, ADAMTSL1, TRIM26, TMEM125, RBM43, ARHGDIA, CRAT, ZNHIT6, FOLH1, DHRS4, CBFB, SLC1A7, TRMT2B, CBY3, PLEKHO1, ATP8B2, CAP2, SLC45A4, ANG, RABL2B, JAK3, LARP1, ANKFY1, YWHAZ, PCLO, CR1L, DENND3, OR51E1, FCRL3, LAMTOR3, RUFY3, PAFAH1B3, PTCHD1, FAT2, TRPV3, VIM, IRAG1, BHLHE40, TMEM184C, HOXD10, ZNF24, CHFR, PEX11G, LGALS7B, RNF141, TTC8, NFE2L1, GOLGA8F, MAGEB1, CTSB, PRKAG2, C4B, CFAP57, PATJ, TEAD3, ALOX12, EXOSC8, IP6K2, RABL3, TRIM65, GRAP, KCNJ11, FAM110D, CCDC80, FAM167B, GAS2L2, PFKFB2, ABCD2, PGR, ZNF430, ZNF346, VPS18, STX4, SLC38A3, XPNPEP2, CEP152, CASP8, GIMAP4, RASGRP3, ELAC2, TIMM8A, HHIPL1, CYP26B1, SORD, UNC80, NFKB1, GIMAP7, SLC24A4, EGR1, YAF2, RECQL5, ZNF511, PTTG1IP, NPIPB2, HGD, SLC35A3, CDK14, BTRC, TIMD4, CCN1, HIP1R, AIRE, TPP1, SLC27A6, USP49, ULBP2, HNRNPUL1, ARL11, LRRC56, MAML1, LNPEP, PDXDC1, CLEC16A, NAA80, TNPO1, ATP11B, TASOR, AGGF1, GOLGA8T, UBALD1, MBLAC2, DNAJC16, ACOT4, PODXL, NPIPB3, GPSM3, ZSWIM8, AK5, NPIPB5, MXRA5, MYCT1, ST7, PSPH, ATP1A4, NOL10, TICRR, TEK, CAVIN2, JKAMP, TEF, ZNF680, SEPTIN11, SBNO1, ID1, RPS19, TF, BCL7A, ACTB, H4C11, ICAM2, ZBTB16, AMACR, PLK5, BCL6B, TMX4, HARBI1, TBXA2R, CHAMP1, CYP20A1, DCAF11, TENT2, ATAD5, PPM1K, CD276, MYO7B, GDF11, DUSP1, BCKDK, EYS, POU5F1, ZBTB41, SEPTIN6, XYLT1, CD84, P2RY14, AKAP17A, RELA, KDM4B, TRABD2A, RAB4B, ARGLU1, TFAP2B, ANKLE1, PLXNC1, NPIPA7, H2AC1
